Paper: PMC11909833
Gene lists read by software from the paper's tables and supplementary files (Rummagene). Names were converted to human gene symbols, whatever the organism studied; row order is not kept.

Column: 13023_2025_Article_3641.nxml-Table_5-Gene
Genes (6): BBS9, BBS10, BBS7, MKKS, BBS1, BBS5
